Paper: PMC3282772
Gene lists read by software from the paper's tables and supplementary files (Rummagene). Names were converted to human gene symbols, whatever the organism studied; row order is not kept.

Column: pone.0031684.s008.xlsx-Sheet1-Table_S7
Caption: increase in cytotoxicity when compared to silencing at 33.5°C (94.3% and 87.9% viability, respectively, **Table S7**)  Cell viability data for the secondary validation screens using cells expressing LTag(ts)-EGFP and NLS-DsRedExpress2 at 33.5°C and 38.5°C, as measured by counts of nuclei present at the end of the experiment.(XLSX)  Click here for additional data file
Genes (46): UBE3B, UBXN11, UBB, RNF121, ITCH, USP38, ZBTB16, RBM39, PSMD8, CHD5, CUL1, VCP, SUMO1, FAU, PDCD6, MARK3, TBC1D8, EED, SMURF1, PPP2R3B, NFKBIA, RPS27A, POMP, RACK1, PLK1, PSMC4, UBC, DCUN1D2, SYTL3, UBE2V2, USP53, ERCC8, ELOA2, TRPC4AP, PSMA7, PSMB1, RNF166, PRPF8, CDH1, BAG6, UBR5, PPP3CC, KCNB2, MARCHF2, UBE2D3, PSMD13

Column: pone.0031684.s007.xlsx-Sheet1-Table_S6
Caption: Ubi123 screens. 5 of the 25 26S proteasome genes were also included as controls (**Table S6**)  Sequences of the 48 On-Target Plus siRNA pools contained in the validation library.(XLSX)  Click here for additional data file
Genes (45): FAU, TBC1D8, UBXN11, PLK1, RPS27A, KCNB2, MARK3, PSMB1, ITCH, PSMC4, UBC, MARCHF2, USP53, UBR5, ELOA2, UBE3B, ERCC8, PSMD13, BAG6, UBE2V2, SUMO1, RNF121, PRPF8, RACK1, CHD5, CDH1, ZBTB16, UBE2D3, EED, CUL1, SMURF1, PSMA7, VCP, PPP2R3B, PPP3CC, RNF166, RBM39, USP38, PSMD8, TRPC4AP, UBB, DCUN1D2, NFKBIA, PDCD6, SYTL3

Column: pone.0031684.s004.xlsx-Sheet1-Table_S3; pone.0031684.s006.xlsx-Sheet1-Unnamed_11
Caption: expression of all predicted E1-, E2- and E3-ubiquitin ligases in the human genome (Ubi123, **Table S3**)  Sequences of the 600 siGenome siRNA pools contained in the Ubiquitin E1, E2 and E3 ligases library (Ubi123).(XLSX)  Click here for additional data file
Genes (543): MGRN1, TRIM21, UNKL, TRIM32, SPSB3, DTX2, SOCS5, RNF25, PHF20L1, FBXW12, BIRC3, KMT2C, RNF7, UBE2G2, RNF8, SKP2, TTC3, MARCHF2, TRIM17, SHPRH, CXXC1, RNF39, RBX1, RNF208, BMI1, ZNRF1, RNF32, MARCHF8, FBXO44, TRIM10, ASB13, RNF166, RNF168, SH3RF2, RAD18, RNF130, FBXL20, UBA5, DTX3L, INTS12, MARCHF1, RNF115, CBLL2, HERC2, MDM4, UBA7, ITCH, VPS18, RNF11, ASB3, KDM2A, PCGF1, MSL2, TRIM55, DTX3, UBE2L3, PATZ1, SIAH2, ASB4, TRIM67, TNFRSF25, RNF138, TRIM8, ASB2, ASB16, EEA1, FBXW10, RNF183, RNF5, UEVLD, G2E3, SPSB4, BRCA1, ZNF592, UBE2C, WWP2, TRIM35, RNF170, HRC, SOCS2, CGRRF1, RNF113A, FBXL8, RNF144A, FBXO5, CUL5, TRIM6-TRIM34, TRAF4, FBXL6, PDZRN4, NEURL3, MUL1, CBLL1, TRIM62, RFPL4B, PJA2, FBXO15, TRIM11, MDM2, KDM5B, RNF167, RC3H1, SYTL3, SMURF2, UBE2D4, HERC3, RNF152, KDM1B, FBXO6, NHLRC1, TRAF6, BIRC2, RNF169, FBXO36, RNF139, MYLIP, PRICKLE1, RNF113B, ISL1, BARD1, ZFAND5, ASB1, DPF3, PHF19, ANKIB1, LGR6, FBXL14, TRIM33, MARCHF9, RNF185, RNF215, DCUN1D2, FBXO25, FBXO8, RNF148, DCUN1D4, CBLC, UBA1, RNF38, TRIM51, RNF34, TRIM15, PDC, FBXL4, VPS41, KRTAP5-9, FBXL12, UBE2W, PRICKLE2, CUL4A, RNF150, FBXO46, TRIM29, UBE4A, MLLT6, TRIM64, TRIM75, FBXO34, RNF141, TRIM71, PAAF1, UBE2T, UBE2D2, STUB1, FBXL19, UBR5, TRIM41, UBE2E1, TRIM25, TRIM43, TRIM7, RNF135, RNF146, AKTIP, LPXN, UBE4B, SOCS7, TRIM39, UHRF1, UBE2L6, UBE2B, RAB40B, SH3RF3, TRIM47, PHF8, TSG101, SPSB1, UBE2G1, FBXO9, FBXL13, TNFAIP3, TRIM45, LNX2, FBXO30, PHF20, RNF13, PHF13, NLRC5, MAP3K1, AMFR, TRIM2, UBE2Q2, RNF41, FBXW9, PPIL2, ANAPC11, HERC5, PHF5A, PRKN, TRIM69, BIRC7, NEDD4, TRIM40, RNF151, RNF2, TRIM28, UBE2Z, LONRF1, ASB12, DCUN1D5, CBL, UBE2V1, FBXO33, RNF111, RNF6, JADE3, FBXO3, MNAT1, RNF19A, FBXO32, TRIM3, UBE2V2, RSPRY1, LONRF2, WDSUB1, RNF10, NSD1, RNF19B, CUL3, PHF3, FBXL7, DCUN1D1, BRPF1, FBXO16, FBXL17, NEURL2, SOCS6, FBXO43, ASB5, ASB17, CBLB, FBXO21, MKRN2, FBXO7, FBXO47, TRAF7, BTRC, LNX1, TRIM59, WDR24, HECTD3, CHD4, JADE2, PCGF3, BAHD1, PRPF19, RNF149, PCGF5, CUL4B, FBXO38, TRIM49, FBXW4, SYTL4, ZSWIM2, RNF157, SOCS3, SCEL, SOCS4, LONRF3, RNF31, TRIM68, ARIH2, FBXO2, FBXO40, TRIM23, MARCHF3, ASB18, TRIM65, RNF121, SH3RF1, ASB6, MEX3B, RFWD3, TRIP12, CUL2, TRIM73, RNF187, BAZ2B, UBE2I, TRIM52, RNF26, RNF43, TRIM74, UNK, TRIM58, ARK2C, UBR2, PHF12, FBXW2, MKRN1, UBE2D1, UBE2O, OTUD7B, AIRE, UBE2J2, HLTF, DZIP3, TRIM48, UBE3A, PHF11, DCUN1D3, RUFY1, TRIM26, ASB7, XIAP, FBXO10, HERC4, FBH1, FBXW5, TULP4, CAND1, FBXL2, NEURL1, PJA1, UBE2D3, WSB1, RFPL3, ZNRF2, RNF182, ASB8, MARCHF5, CCNF, TRIM63, SYVN1, PEDS1-UBE2V1, FBXO41, PCGF6, RAG1, TRIM31, RNF20, NEDD4L, FBXL18, SOCS1, NOAZFP, RNF40, RNF133, CNOT4, UBE2F, CAND2, ZNRF3, UBE3C, TRIM4, RNF126, IRF2BP1, CCL20, CHFR, PEX10, MYCBP2, UBA6, MEFV, MTF2, RNF128, PDZRN3, SMURF1, TRIM61, TRIM13, UBE2S, UBE2N, ASB14, MEX3C, UBE2M, PML, RNF103, ZFAND6, WWP1, MARCHF10, UBE2H, TRIM42, RNF17, DPF2, PHF21A, RNF14, FBXO31, WDR59, SPSB2, MID2, UBE2A, RNF44, RFFL, TRIM50, UBA3, HECW2, WSB2, FBXO39, HERC1, HECTD2, RNF112, TRIM6, TRIM14, KDM5C, KDM5D, UBE2Q1, BIRC6, UBE2E2, TRIM22, RCHY1, RNF123, RC3H2, TRIML1, LMTK3, RNF24, FBXO24, FBXL3, DTX4, RSF1, TRIM72, MID1, COP1, RFPL1, ASB10, ZNF185, FBXL5, PHF14, UBE2J1, FBXO17, FBXO22, BRAP, OIT3, PHF7, UBE3B, BAZ1B, RFPL2, DPF1, RBBP6, UBOX5, UHRF2, BRPF3, TRIM5, TRIM36, RNF144B, FBXO28, HECW1, FBXL15, ZNF547, FBXO4, RING1, NSD2, MARCHF4, RAPSN, ASB9, HUWE1, FBXO42, MIB1, RNF122, RLIM, TRIM46, TOPORS, TRIM54, CALCOCO2, PHF1, NSD3, LMO7, FBXO27, RNF220, HACE1, ZNRF4, UBE2NL, TRAF5, CDC34, MARCHF7, LTN1, MKRN3, PHF6, UBE2K, FBXW7, UBE2E3, CUL7, PHF21B, JADE1, FBXL16, TRIM38, BFAR, TRIM60, HERC6, HECTD1, FBXW8, AREL1, PCGF2, RNF175, MARCHF6, UBR1, PHF23, RNF4, MEX3D, HR, MIB2, DTX1, KDM2B, RNF125, PHF2, UBR3, ASB11, CUL1, RNF186, RNF217, TRIM56, TRIM37, LRSAM1, PEX2, FBXO11, ZMYND11, RNF114, UBE2R2, VPS8, FBXL22, RAB40A, CISH, RNF216, CHD5, UBE2U, TRIM24, PRICKLE3, RAB40C, RNF180, MLLT10, FBXW11, VPS11, TRAF3, FSD1L, ASB15, PHF10, RNF207, ARIH1

Column: pone.0031684.s010.xlsx-Sheet1-Table_S9; pone.0031684.s010.xlsx-Sheet2-Unnamed_1
Caption: 71 of the genes that scored positive in the primary genome-wide screen (Fig. 5C, **Table S9**)  Results of the validation screen in either LTag(ts)-EGFP or LTag(WT)-EGFP and NLS-DsRedExpress2 expressing cells at 38.5°C for 71 of the positive hits from the primary genome-wide screen. siRNA pools highlighted in blue represent positive hits in the primary screen. Positive genes were defined as those for which silencing by at least 2 siRNA oligos resulted in a EGFP/DsRed ratio of >140% of the negative siRNA control. A conversion table that reflects the different gene symbol nomenclature adopted by the siRNA providers for the primary and validation screen (Dharmacon and Qiagen, respectively) is also provided. The asterisk indicates that SERPINA13 is a pseudogene. For this reason SERPINA13 was not included in the final table shown in Figure 5C).(XLSX)  Click here for additional data file
Genes (69): BPNT1, SNU13, OPRK1, RDH10, POLE, USPL1, MT3, SLC25A29, UGDH, COL9A3, NCR1, LCN6, PCP2, ZNF28, PAFAH1B2, TPST1, SLC22A5, EIF3F, RPS8, RPS24, DBT, UBN1, HS3ST5, CAMK2G, GALNS, CD163L1, GPR84, CXCR3, KRTAP1-1, TLR6, CHN2, ZNF630, SNTG2, FBXL22, GALNT9, OR5M1, KIF26B, HASPIN, SDS, CDK5R1, RPS28, PTK2B, PSMC4, SLC25A45, MRPS23, RPS13, UBC, SFRP1, LRRC15, TBC1D22A, SLC12A1, TESK1, HNRNPD, MTIF3, RALB, PSMD1, RNASE7, MAP3K15, CDC42SE1, BAMBI, RSL1D1, MRPL34, RPS4X, LBR, DTNB, USP33, DPEP1, INPP5E, SPRR3

Column: pone.0031684.s010.xlsx-Sheet2-Supplementary_Table_7
Genes (65): OR5M1, RPS24, ZNF630, COL9A3, NCR1, SFRP1, POLE, TLR6, DTNB, RPS28, OPRK1, MAP3K15, RNASE7, RALB, CAMK2G, HASPIN, BAMBI, DBT, CHN2, LRRC15, HNRNPD, KIF26B, ZNF28, PAFAH1B2, UGDH, PSMD1, LCN6, SPRR3, LBR, PTK2B, RPS4X, SLC22A5, DPEP1, CDK5R1, GALNS, MT3, TPST1, EIF3F, UBN1, HS3ST5, CD163L1, PSMC4, FBXL22, KRTAP1-1, TESK1, RPS13, INPP5E, SNTG2, SLC25A29, BPNT1, SNU13, PCP2, MTIF3, RDH10, MRPS23, GPR84, GALNT9, CXCR3, UBC, USP33, RPS8, SDS, SLC12A1, CDC42SE1, MRPL34

Column: pone.0031684.s005.xlsx-Sheet1-Unnamed_1
Caption: using the same criteria (EGFP/DsRedExpress2 Z-score>2), we identified 13 primary hits from this library (**Table S4**)  Results of the PQC screen at 38.5°C using the siGenome Ubi123 library and cells expressing LTag(ts)-EGFP and NLS-DsRedExpress2. Z-scores for the EGFP/DsRedExpress2 ratio are shown. Pos: Positive control samples treated with MG132 250 nM. siRNA pools highlighted in blue represent positive hits in the screen.(XLSX)  Click here for additional data file
Genes (535): RNF139, XIAP, UBE2R2, PDZRN4, FBXL20, TRIP12, BAZ2B, HUWE1, LONRF1, TRAF7, UBE2V2, RNF10, RNF103, HERC5, FBXO40, PRICKLE3, FBXO15, FBXW11, HERC3, OTUD7B, CBLC, UBE4B, PRICKLE1, FBXO38, SOCS3, ASB11, BIRC7, RFPL4B, RFPL1, WDSUB1, VPS8, TRIM22, RNF43, SOCS6, AIRE, ASB15, UBA5, RNF185, CUL3, FBXW7, ZFAND5, RNF14, TRIM64, FBXW10, FBXL8, BIRC6, PDZRN3, CBL, PHF21A, ASB6, ANKIB1, UNK, TRIM25, RLIM, MUL1, ZNF547, VPS18, UBA6, OIT3, UBE2D4, PHF3, UBE2G2, TRIM13, MARCHF10, PHF8, RNF113B, UHRF2, ASB10, HECW1, UBE2E2, AMFR, RNF41, TRIM55, RAB40B, FBXO36, FBXL13, UBE2E1, MKRN3, PHF2, AREL1, MEFV, KRTAP5-9, RNF7, FBH1, TRIM68, VPS11, RNF44, RFFL, UBE2L6, ASB1, FBXO4, UBE3C, SH3RF2, CBLL1, RNF126, FBXL14, HLTF, RFPL2, CHD4, RNF125, UBE2U, ZNRF3, RNF152, LNX2, NEURL2, UBA7, ASB4, BMI1, RNF31, PML, DPF1, PEX2, FBXO43, TRIM69, PCGF3, TRIM38, DCUN1D5, TRIM3, FBXO47, TRIM4, NSD1, TRIM75, UBE2G1, ZNRF4, JADE2, RNF5, ZNRF1, TRIM47, RNF138, WDR59, RNF128, RAG1, CCL20, FBXW4, UBA1, TRIM49, SCEL, TRIM7, PHF10, ZNF592, ZNF185, SOCS4, HERC6, UBE2J2, RNF150, SH3RF1, DTX3, UBR5, SPSB2, SOCS7, NHLRC1, CGRRF1, MSL2, FBXO16, DTX3L, SKP2, HECW2, HECTD1, DCUN1D4, LMTK3, DPF3, BIRC2, UBE2D2, KDM2A, MID2, RNF111, UBE2D3, TRIM46, SYVN1, FBXL7, RNF215, LPXN, TNFRSF25, RAPSN, TRIM10, RNF4, PHF20L1, TRIM63, UBE2B, FBXO8, RNF186, NEURL1, CXXC1, UBE2C, MAP3K1, BRPF3, TRIM8, TOPORS, FBXO21, RNF157, ASB7, LNX1, FBXL17, RNF130, MLLT10, FBXO25, RNF208, ASB14, RNF25, DCUN1D3, RNF20, PPIL2, FBXO27, RNF175, SH3RF3, CAND1, TRIM39, FBXO11, UBE2V1, RNF113A, RBBP6, NSD2, TRIM48, RAB40A, UBE2J1, MEX3C, HERC4, UBE2N, TRIM60, COP1, MARCHF2, FBXO41, FBXL22, TRIM26, RBX1, RC3H1, TRIM31, FBXO3, SYTL3, RNF216, RNF112, LMO7, CDC34, TRIM62, TRIM61, RC3H2, DZIP3, SYTL4, UBA3, TRIM32, NEDD4L, FBXL12, TRIM17, UBE2W, FBXL16, TRIM43, ASB3, TRIML1, SOCS5, TRIM15, FBXO10, PRICKLE2, CUL5, RNF13, PEX10, PHF21B, BRAP, ZNRF2, MEX3D, ZSWIM2, RNF141, HRC, SHPRH, MKRN1, PAAF1, CHFR, PHF11, CBLB, ISL1, BARD1, TRIM36, WSB2, RNF217, FBXL15, TRIM71, TRIM2, RNF122, NEDD4, KDM2B, ASB18, WWP2, WSB1, TRIM24, NLRC5, TRIM56, PCGF1, TRIM45, TRIM72, DCUN1D1, BTRC, RING1, RNF151, CAND2, HERC2, ITCH, PHF12, RNF169, FBXO30, TRAF4, FBXL6, HR, MID1, JADE3, RNF11, TRIM50, RSF1, FBXW2, FBXO6, MDM4, ASB12, DTX2, UBE2E3, TRIM42, RNF2, FBXL18, TRIM67, TRIM40, FBXL19, TRIM58, UBE2Z, LONRF2, FBXO2, AKTIP, BAZ1B, CALCOCO2, KDM5D, SPSB3, UBE2I, ARK2C, RNF183, BRPF1, CUL4A, HECTD2, FBXW12, TRIM29, RNF170, FBXO34, HACE1, ASB2, ANAPC11, UBE2S, FBXO9, PDC, PHF19, FBXL3, ARIH2, TRIM21, HERC1, TRIM28, KDM5B, TRIM23, PATZ1, DTX1, BFAR, ASB16, ASB17, FBXO31, RNF19A, UBE2L3, PCGF2, RUFY1, PHF13, RFWD3, MEX3B, FBXO24, PRPF19, MLLT6, TULP4, FBXO44, RSPRY1, CUL2, UBE2K, SMURF1, UBE3A, NOAZFP, FBXW5, INTS12, CCNF, MNAT1, FBXO32, UBE4A, PHF6, PEDS1-UBE2V1, EEA1, HECTD3, UBR1, MTF2, RNF135, PJA1, UBR3, DPF2, RNF180, FBXL4, UHRF1, UBE2F, ASB5, TRAF6, LRSAM1, RNF144A, TRIM33, UBE2T, FBXL2, LONRF3, RNF220, TSG101, CUL7, CUL4B, FBXO22, RNF40, PHF7, RNF167, UBE2Q1, TRAF3, FBXO46, TTC3, TRIM41, UBE2H, ARIH1, SMURF2, RNF24, UBE3B, WWP1, PCGF5, FBXO7, NEURL3, MIB1, PHF23, TRIM52, TRIM14, FBXW9, MDM2, RNF144B, PCGF6, SPSB1, RNF38, UNKL, KMT2C, RNF148, RNF115, RNF207, TRIM59, UBE2D1, RNF133, SOCS1, RCHY1, ZFAND6, JADE1, RNF182, DCUN1D2, BRCA1, WDR24, RNF26, TRIM54, ASB9, RNF19B, RNF168, ASB8, RNF39, MIB2, UEVLD, MGRN1, UBE2NL, PRKN, CHD5, TRIM6, NSD3, SOCS2, RFPL3, RNF17, RAD18, RNF8, BIRC3, LGR6, FBXO39, RNF166, LTN1, MYLIP, MYCBP2, TRIM65, SIAH2, KDM5C, CBLL2, RNF114, TRIM5, TRAF5, TRIM73, RNF146, CUL1, CNOT4, RNF121, TRIM11, TRIM51, FBXO42, ASB13, FBXO33, UBOX5, STUB1, UBE2Q2, TRIM74, PHF1, VPS41, CISH, TRIM37, RNF6, RNF149, UBE2A, FBXO5, UBE2O, RNF123, FBXO28, RNF32, TRIM6-TRIM34, MKRN2, FBXW8, TNFAIP3, UBE2M, PHF5A, FBXO17, FBXL5, ZMYND11, FSD1L, RNF34, TRIM35, BAHD1, RNF187, UBR2, RAB40C, DTX4, G2E3, SPSB4, PHF20, KDM1B, PHF14, IRF2BP1, PJA2

Column: pone.0031684.s009.xlsx-Sheet1-Table_S8
Caption: EGFP Z-score of >1, and viability >60% of the population median (Figure 5A and **Table S8**)  List of positive hits (EGFP/DsRed Z-score>3, EGFP Z-score>1) from the genome-wide PQC screen in LTag(ts)-EGFP and NLS-DsRedExpress2 expressing cells at 38.5°C. Full results of the genome-wide PQC screen are also shown.(XLSX)  Click here for additional data file
Genes (72): DPEP1, TPST1, SLC25A29, GALNT9, NCR1, RPS8, ZNF28, LCN6, CHN2, AKAP17A, MRPL34, POLE, UBN1, EIF3F, PCP2, CDK5R1, TLR6, CDC42SE1, RPS28, CEP290, CD163L1, SFRP1, NTN3, SNU13, TESK1, OR5M1, LRRC15, PSMC4, OPRK1, COL9A3, MRPS23, UBC, CAMK2G, UGDH, EIF3A, SDS, GPR84, RALB, MAP3K15, HS3ST5, BAMBI, DTNB, KIF26B, RNASE7, SNTG2, NOP56, PAFAH1B2, MTIF3, RDH10, PSMD1, ZNF630, CXCR3, BPNT1, MT3, RPS24, USP33, HNRNPD, HASPIN, INPP5E, RPS4X, LBR, HNRNPC, DBT, RPS13, PTK2B, GALNS, KRTAP1-1, SNW1, FBXL22, SLC12A1, SLC22A5, SPRR3

Column: pone.0031684.s003.xlsx-Sheet1-Unnamed_1; pone.0031684.s002.xlsx-Sheet1-Table_S1; pone.0031684.s006.xlsx-Sheet1-Unnamed_1
Caption: of 5.7%. Positive hits had EGFP/DsRedExpress2 Z-scores between 2 and 17.72 (Figure 3A and **Table S2**)  Results of the PQC screen at 38.5°C using the siGenome UPS library and cells expressing LTag(ts)-EGFP and NLS-DsRedExpress2. Z-scores for the EGFP/DsRedExpress2 ratio are shown. Pos: Positive control samples treated with MG132 (250 nM). siRNA pools highlighted in blue represent positive hits in the screen.(XLSX)  Click here for additional data file
Genes (825): MOCS3, KYAT3, UBQLN1, PSMD8, BRD1, RYBP, USP26, ANAPC4, ZBTB11, ATG4D, TBK1, UIMC1, ING1, GPS1, PPP1CC, COPS5, ERLIN1, IFT122, RBBP7, DDI1, KAT6B, ADGRA1, DHX40, SF3A3, MARK3, UBXN6, TOP3B, MARK2, USP22, GABARAP, EIF2AK4, ENC1, UBB, PPP1CA, DUSP10, ZBTB39, ZMYM2, DDI2, KBTBD6, STAM, ANAPC5, PPP3CA, BRWD3, ADSS1, WRNIP1, USP16, NUP43, AUP1, PWP1, DCAF6, USP21, SKP1, ATG3, ELOB, RWDD1, ZBTB3, UBXN8, BABAM2, RAD23A, PHOSPHO2, MAP2K5, DCAF4, ZBTB38, ZFAND3, PMEPA1, TAF3, CGN, FOLH1, MYNN, UCHL3, PSMB5, USP29, ZBTB21, SP100, USP42, KCNA1, SYNRG, WDTC1, IRF2BP2, ZBTB5, USP17L2, CUEDC2, MAP1LC3A, COPS8, CDC20, ZZEF1, PSMD7, KLHL11, ANAPC10, PRKCZ, PPP3R1, MYSM1, TCF12, ZBTB14, DUSP3, DHX9, DIDO1, KCNS1, PCF11, UBC, KCNA3, TBCE, RBM8A, KCTD3, USP33, ING3, ZBTB9, CSMD3, USP45, MOCS2, PPP2R1A, SHKBP1, ATG4A, USP36, DUSP7, COPS3, EPN3, SHARPIN, UBAC2, ATXN3, TFG, CDC14B, PELI2, DUSP29, VDAC1, TBC1D8, SUMO1, UBAC1, ZBTB33, BIRC6, OTUB2, PIAS2, CHUK, UBASH3A, DUSP14, DIP2C, BTBD2, PPEF1, VDAC2, LDHAL6A, ATP5F1A, RWDD2A, CCIN, TANK, UBR4, COPS7A, PPM1D, TLE2, KCNC4, MAN1B1, SSBP1, PSMD5, USP15, DMRTA1, SENP2, PSMD10, SELENOS, BTBD10, KCNA2, LZTR1, BTBD8, PPP2R5B, KLHL31, CDC23, ABTB1, HMGXB4, TAX1BP1, DCAF11, OPTN, RCBTB2, UFC1, XRCC1, IL4I1, MAP1LC3B, DCAF12, CDC26, KCTD10, PPP2R2A, NUB1, ATXN7, RPS27A, KEAP1, TBL1Y, CRBN, NEIL3, DUSP9, CPS1, RABGEF1, CCNB1IP1, PSMB4, DNAH3, BACH1, DERL2, RANBP2, KCNA4, DCAF8, PARD6B, SACS, KCNB1, UBE2D4, UBTD1, PSMC2, USP54, KCTD13, PPM1H, TAF15, DUSP6, KCTD14, PCNP, USP11, TNK2, NFX1, PPP2R5D, AURKA, PPP2CB, USP8, SPTBN1, OTUB1, USP43, ZBTB48, PPEF2, HGS, KCTD1, OTUD4, REV1, PPP4C, YWHAE, FAF1, BCL6B, FXR1, EPS15, PPP2R5A, USP12, VPS13A, TRAF2, AGTR1, USP9Y, PPM1J, ATG16L1, DYNLT1, SUMO2, KCNA5, KLHL8, DLK2, CYP3A43, NACC1, POLH, RWDD3, TBL1X, FUS, BCL6, DUSP11, ZBTB7B, PSMD14, KDM4C, DUSP18, DDA1, ZBTB41, ZBTB45, NUP153, PSMD3, PIAS4, KIF14, ZBTB12, KLHL1, ABTB2, UBQLN3, KCTD5, PSMC6, UBXN2A, WDR5, DUSP12, USP28, ATG7, KCNC3, TEX13A, TREX2, DUSP19, SUMF1, NEDD8, PSME4, KAT6A, PSMB3, KCNG1, KMT2A, ABTB3, KLHL27, RNF150, TTN, FGF11, PIAS1, ZBTB16, POC1B, SMC4, NSMCE1, FANCL, PPM1B, PSMC5, USP49, GAN, NPLOC4, RBM39, UFM1, PSMA5, SNRK, ATE1, VCP, COPS6, MARK1, KLHL40, UBL3, ATM, ZBTB6, DCAF5, NEURL1B, SLX4, NSFL1C, RBM5, DUSP2, KCNV1, KATNB1, RBBP5, BACH2, ZBTB34, GABPA, UTP18, KLHL6, DUSP4, TNFAIP1, ERCC8, NFXL1, SERPINH1, WDR5B, SRSF10, PARP10, TRIM9, HSPA1L, ATG12, USP32, EIF3F, ING2, CDC27, FBXL15, OTUD5, PARD6A, MAPKBP1, KBTBD11, SENP5, SAE1, GZF1, TAB3, KBTBD4, CPSF1, OTUD7A, ING4, TUSC2, PLK1, ZRANB1, PPP2R2D, USP1, GTF2H2, SNRNP40, UBFD1, PSMB6, LRBA, NXF2, OTUD6B, PAFAH1B1, KLHL28, KCNS2, SENP8, VPS8, EPN1, DAAM2, RBSN, KMT2E, USP53, KIDINS220, VHL, ZBTB22, STYX, BAG6, PPM1F, VHLL, ATG10, SENP7, DCST1, KLHL42, CIITA, WDR12, KLHL3, ACACA, KLHL14, KLHL7, PSMD11, ETV6, SPOP, PPP3R2, SUGT1, SPECC1, POLK, USP4, ZYX, PRDX3, EDEM1, PRDX4, CDC16, CCNT2, PSMB10, PPP6C, DUSP23, KCND1, PHIP, KBTBD7, UFD1, PPM1G, PPP3CB, ERCC5, KCTD20, ARIH2, RBM10, VPS13D, NIPBL, DDB1, SUMO4, DCAF1, USP19, PPP2R5C, TOPBP1, STAMBP, KDM4B, ANAPC13, CIAO1, USP51, KCNA6, KLHL15, BTBD7, UBL4A, GGA2, ZFYVE19, ZBTB35, TAB2, UBD, USP35, NAE1, ECPAS, ZNF423, CDKL5, KLHL12, PPP1CB, DDB2, BAG2, KLHL24, XPA, NXF1, FAU, PSMA1, PYGO1, USP18, PSMD13, ZFPL1, PPP2R1B, BMPR2, TTC12, DNAJB2, HADHB, PLEKHM1, ZBTB49, LGALS3BP, RPL3, ATR, ATG9A, USP20, PPP2R3A, PSMB1, ATG4C, SF3B3, PSMB9, GSPT1, RTEL1, BAP1, KCNC1, KCNC2, MYH9, COPS7B, NBEA, PPP5C, MIDN, KLHL29, SUMO3, PSMC4, DNAJA2, NOSIP, TLE3, JOSD1, ZBTB10, PPP2R2C, USP27X, PPP2R2B, BAZ2A, HIC2, DUSP21, SMARCAD1, PSMD2, PSMA3, RAD23B, ZBTB2, PPM1L, CDC25B, KCNRG, USP30, KLHL21, ELOC, SMU1, RBBP4, ZBTB4, MYO1E, EFTUD2, SIRT2, NACC2, DUSP16, PSMA6, UBAP1, PSMD9, KCTD17, PSMB8, PSMB2, TRIM34, NACA, KCNG2, TDP2, KCTD2, GGA3, ELOA2, JARID2, KCNA7, USP47, BPTF, DSG1, ZBTB1, UBA2, MAEA, USP13, IVNS1ABP, SP140, PPP4R1, PSME1, USP44, KCND3, KLHL9, ANAPC7, DCAF7, SIAH1, PDP1, UBQLN2, KCTD15, ANKRD13A, STYXL1, SENP1, USP34, USP2, SIK2, GABARAPL1, ASPSCR1, GGA1, TLE1, SKIC8, ZNF451, STAMBPL1, CDC25C, NFKBIA, ADRM1, ZNF395, ZBTB20, KCTD4, PSMD12, ANKRD11, NOP56, EHMT1, KDM4A, PPM1E, SLX1A, SERF2, PDHA2, ZBTB7A, PPP2CA, ZBTB46, UBXN11, ZMYND8, OTUD1, KLHL2, HYPK, ZFAND4, BTBD3, SPAG1, IMPACT, KBTBD8, FEM1B, OASL, USP6, S100A9, KLHL13, WDR82, PPM1A, PWP2, UBXN4, USP39, IKBKE, G3BP1, TRIM13, TCF20, TDRD3, ELOA, USP48, SYNGAP1, USP10, PIAS3, KCTD6, EHMT2, PSMD4, PHLPP1, USP46, PSMD1, PDCD6, FAN1, TOM1, KLHL4, EWSR1, USP37, UCHL5, SCAF11, SUPT4H1, KCTD7, CUEDC1, KCNS3, PPP3CC, LRR1, ANKFY1, YAF2, USP9X, HADHA, ZRANB3, EPS15L1, COPS2, ZBTB24, PPP2R5E, DMRTA2, TSFM, IKBKB, RB1CC1, RHOBTB2, YOD1, ZC2HC1A, ZBTB26, PAN2, RBM6, UBA52, GRWD1, ASH1L, UCHL1, ZNF598, PRKCI, PTEN, JOSD2, KLHL10, RBP2, ZMIZ1, AKT1, SF3A1, DET1, WDR26, PSMC1, TGS1, ZBTB17, TBL3, LRRC41, ZBTB44, DUSP15, PELI1, USP7, KRT6B, PSMA7, USP5, TBL1XR1, DUSP8, CDH1, TUFM, RECQL, SAXO6, VCPIP1, CCNB1, GNB2, KPNA2, GABARAPL2, BRSK2, KLHL22, BAZ1A, KLHL5, CYLD, LATS1, PPP1R12A, EED, RCBTB1, RHOBTB1, RHOBTB3, PSMG2, KBTBD3, PARP11, CLMN, ZBTB32, ADNP, DUSP5, XRCC4, PSME2, KCNA10, PYGO2, UBXN10, OTUD6A, SBF1, MAP1LC3C, SENP6, TOLLIP, S100A8, EXOSC9, PTPA, EPN2, MAPK14, KCTD16, ANAPC2, IKBKG, PSMA2, BTBD9, PSMA4, TOM1L2, CDKN3, FAF2, USP25, UBL5, DDX5, PSMD6, FZR1, NBR1, MARK4, MAP3K3, SENP3, USP14, ING5, PSMG1, PEX12, STAM2, MDN1, CAPN15, ANAPC1, TNIP2, TOM1L1, N4BP2, SQSTM1, PSMF1, DUSP22, PSMB7, NCF4, TUBA4A, ASXL2, USP50, SP110, BAG1, EIF3H, IBTK, PSMC3, USP38, USP40, KCNB2, UBAP2, PSME3, LRPPRC, LDHAL6B, COBL, KBTBD2, KCTD9, DMRT3, CRIPT, ISG15, USP3, POLI, RACK1, CHD3, CDC14A, ZRANB2, CDCA3, LATS2, ZC3HC1, DERL3, NUDT21, S100A7, KLHL41, ZBTB43, BTBD1, RAI1, UBAP2L, PPP2R3B, KLHL32, ZBTB25, KCTD8, KCND2, PARD6G, DCAF12L1, BUB1B, KCTD12, ZNF518A, TSPAN17, DUSP1, HIC1, TRPC4AP, CSNK1A1L, ZMYM3, KCNG3, WDR3, HERPUD1, BTBD6, XAF1, HDAC6, PRPF8, CDC25A, DHX57, MAP3K2
